Gene lists read by software from the paper's tables and supplementary files (Rummagene). Names were converted to human gene symbols, whatever the organism studied; row order is not kept.

Genes (9): ARG1, ELANE, FUCA2, LTF, MMP9, PLAUR, PRTN3, TIMP2, TNFSF14
Column: copd-15-189.nxml--Unnamed_0
Caption: against many neutrophil granule proteins were differentially expressed between COPD patients and non-COPD smokers (**Table 2**)  Differentially Expressed Autoantibodies Against Neutrophil Granule Proteins in COPD Patients Compared to Non-COPD SmokersIgG AutoantibodiesFUCA2LTFMMP9PLAURPRTN3TIMP2TNFSF14IgM AutoantibodiesELANEARG1

Paper: PMC6996218
